Gene lists read by software from the paper's tables and supplementary files (Rummagene). Names were converted to human gene symbols, whatever the organism studied; row order is not kept.

Genes (10): CSNK2A1, SHC1, RELA, EP300, UBQLN4, MYC, PRKCA, TP53, PAK1, CCDC85B
Column: oncotarget-08-89021.nxml--C1
Caption: In table **3**  Top 10 driver gene per subtype attained by DriverNet [5]TP53ERBB2MYCPIK3R1SMAD3ACTL6ATTNU2AF2SMAD2CDKN2A

Genes (10): TP53, PIK3R1, ERBB2, CCND1, MAPT, MYC, PAK1, CSNK2A1, RELA, IGF1R
Column: oncotarget-08-89021.nxml--C2
Caption: In table **3**  Top 10 driver gene per subtype attained by DriverNet [5]TP53ERBB2MYCPIK3R1SMAD3ACTL6ATTNU2AF2SMAD2CDKN2A

Genes (10): MCL1, CDKN2A, TUBG1, IKBKB, BRCA1, IGF1R, TP53, MYC, RB1, STAT5A
Column: oncotarget-08-89021.nxml--C3
Caption: In table **3**  Top 10 driver gene per subtype attained by DriverNet [5]TP53ERBB2MYCPIK3R1SMAD3ACTL6ATTNU2AF2SMAD2CDKN2A

Genes (10): CDH1, MAP2K4, TP53, TTN, LRP2, GATA3, IGF1R, PIK3CA, MCL1, MYC
Column: oncotarget-08-89021.nxml--C4
Caption: In table **3**  Top 10 driver gene per subtype attained by DriverNet [5]TP53ERBB2MYCPIK3R1SMAD3ACTL6ATTNU2AF2SMAD2CDKN2A

Genes (10): TP53, SMAD2, TTN, ERBB2, MYC, PIK3R1, ACTL6A, U2AF2, CDKN2A, SMAD3
Column: oncotarget-08-89021.nxml--C5
Caption: In table **3**  Top 10 driver gene per subtype attained by DriverNet [5]TP53ERBB2MYCPIK3R1SMAD3ACTL6ATTNU2AF2SMAD2CDKN2A

Paper: PMC5687665
